Source: Rummagene, which extracts columns of genes from supplementary tables. Genes are given as human symbols even where the study used another organism, and not in the table's order.

Genes (2400): A2M, AACS, AANAT, AATF, ABCA1, ABCB1, ABCC1, ABCC2, ABCC3, ABCC4, ABCC8, ABCG1, ABCG5, ABCG8, ABI2, ABL1, ACACA, ACACB, ACADM, ACADSB, ACAT2, ACE, ACHE, ACKR1, ACLY, ACMSD, ACO2, ACOX1, ACP3, ACP5, ACSL4, ACSL5, ACSS2, ACTA1, ACTA2, ACTB, ACTC1, ACTG1, ACTR3, ADA, ADAM12, ADAM19, ADAM2, ADAR, ADARB1, ADCY3, ADCY8, ADD3, ADGRG2, ADH1A, ADH1B, ADH1C, ADH6, ADH7, ADIPOQ, ADM, ADORA1, ADORA2A, ADRA1A, ADRA1B, ADRB1, ADRB2, AEBP1, AFP, AGPS, AGRP, AGT, AGXT, AHCYL1, AHR, AHRR, AHSP, AIF1, AIFM1, AIFM2, AIMP2, AIP, AKAP13, AKAP4, AKAP8L, AKR1B1, AKR1C1, AKR1C2, AKR1C3, AKR1C4, AKR7A2, AKT1, ALAS2, ALB, ALCAM, ALDH1A1, ALDH2, ALDH3A1, ALDH3A2, ALDH9A1, ALDOA, ALDOB, ALDOC, ALOX12, ALOX5, ALOX5AP, ALPG, ALX4, AMBP, AMELX, AMH, AMHR2, ANGPT1, ANGPT2, ANGPT4, ANGPTL2, ANGPTL4, ANKRD1, ANP32A, ANPEP, ANTXR1, AP4M1, APAF1, APBA3, APCDD1, APCS, APEX1, APH1A, APOA1, APOA2, APOA4, APOA5, APOB, APOC2, APOC3, APOD, APOE, APP, AQP1, AQP3, AQP4, AR, AREG, ARF1, ARF4, ARFGAP2, ARFIP2, ARG1, ARHGAP26, ARHGEF7, ARL1, ARL4A, ARL6IP5, ARPC3, ARSB, ARTN, ASAH1, ASCL1, ASNS, ATF2, ATF4, ATF5, ATF7, ATG12, ATM, ATOH1, ATP10B, ATP1A1, ATP1A2, ATP1A3, ATP2A2, ATP2A3, ATP4A, ATP5F1A, ATP5PD, ATP6V0B, ATP6V1B2, ATP6V1C1, ATP8A1, ATP9A, ATR, AVP, AXIN2, B2M, B4GALT1, B4GALT3, B4GALT5, BAAT, BACH1, BAG2, BAG3, BAIAP3, BAK1, BAMBI, BARD1, BAX, BBC3, BCAT1, BCKDHA, BCL2, BCL2A1, BCL2L1, BCL2L11, BCL2L12, BCL2L13, BCL2L2, BCL3, BCL6, BCO1, BDKRB1, BDNF, BHLHA15, BHLHE40, BID, BIK, BIRC3, BIRC5, BIRC7, BLK, BLVRA, BLVRB, BMI1, BMP1, BMP2, BMP4, BMP5, BMP7, BMPER, BNC1, BNIP3, BNIP3L, BOK, BPI, BRCA1, BRCA2, BRD2, BSG, BTG1, BTG2, BTK, BTRC, C1QBP, C1QTNF3, C3, C4A, C4BPB, CA1, CA3, CA9, CABLES1, CACNA1S, CACNB1, CACNG3, CAD, CALB1, CALB2, CALCA, CALCR, CALM1, CALR, CAMK1, CAMK1D, CAPN2, CAPZA1, CARS1, CARTPT, CASP1, CASP14, CASP2, CASP3, CASP4, CASP6, CASP7, CASP8, CASP8AP2, CASP9, CAT, CAV1, CAVIN2, CBLB, CBS, CBX3, CBX5, CCK, CCL11, CCL17, CCL2, CCL20, CCL3, CCL4, CCL5, CCL7, CCN1, CCN2, CCN4, CCN5, CCNA1, CCNA2, CCNB1, CCNB2, CCND1, CCND2, CCND3, CCNE1, CCNG1, CCNG2, CCPG1, CCR2, CCR5, CCRL2, CCT3, CCT5, CCT6A, CCT7, CCT8, CD14, CD163, CD164, CD19, CD1D, CD209, CD24, CD28, CD2AP, CD34, CD36, CD3D, CD4, CD40, CD40LG, CD44, CD55, CD68, CD69, CD70, CD72, CD79A, CD79B, CD80, CD82, CD83, CD84, CD86, CD8A, CD9, CD99, CDC14A, CDC16, CDC25A, CDC25B, CDC25C, CDC45, CDC6, CDC7, CDH1, CDH11, CDH16, CDH17, CDH2, CDH3, CDH5, CDH7, CDHR5, CDK11A, CDK11B, CDK16, CDK2, CDK4, CDK6, CDKN1A, CDKN1B, CDKN1C, CDKN2A, CDKN2B, CDKN2D, CDX1, CDX2, CDX4, CEACAM1, CEACAM5, CEACAM6, CEACAM7, CEBPA, CEBPB, CEBPD, CEBPE, CEBPZ, CEL, CELF1, CER1, CES2, CETP, CFB, CFC1, CFDP1, CFLAR, CFTR, CGA, CHAT, CHEK1, CHGA, CHGB, CHI3L1, CHORDC1, CHRM1, CHRNA1, CHRNA3, CHRNA7, CHRNB1, CHRNB2, CHRNB4, CHRND, CHRNE, CHRNG, CHST12, CHUK, CIAO1, CIITA, CISH, CITED2, CKB, CKM, CKS1B, CKS2, CLCA1, CLCA2, CLCN1, CLCN3, CLCN6, CLDN1, CLDN2, CLDN5, CLEC2B, CLK2, CLP1, CLTRN, CLU, CMAS, CNGA2, CNKSR1, CNN2, CNOT8, CNPY2, CNR1, CNTN1, CNTN2, COASY, COL10A1, COL11A2, COL13A1, COL18A1, COL1A1, COL1A2, COL2A1, COL3A1, COL4A1, COL4A2, COL5A1, COL5A2, COL6A1, COL6A2, COL6A3, COL7A1, COMT, COPA, COPS2, COQ8A, COX17, COX4I1, COX6A1, COXFA4, CP, CPA1, CPD, CPOX, CPS1, CPT1B, CR2, CRABP2, CRAT, CRB3, CREBBP, CRH, CRHBP, CRHR1, CRIPT, CRIPTO, CRLF1, CRX, CRYAA, CRYAB, CRYGB, CRYZ, CSDE1, CSF1, CSF1R, CSF2, CSF2RA, CSF2RB, CSF3, CSF3R, CSH1, CSK, CSN1S1, CSN2, CSNK2A1, CSNK2A2, CSNK2B, CSRP1, CSRP2, CST4, CST5, CSTA, CSTB, CTF1, CTNNA2, CTNNB1, CTNND2, CTSB, CTSC, CTSD, CTSE, CTSG, CTSK, CTSL, CTSS, CX3CL1, CX3CR1, CXADR, CXCL1, CXCL10, CXCL12, CXCL14, CXCL2, CXCL3, CXCL6, CXCL8, CXCL9, CXCR2, CXCR3, CXCR4, CXCR5, CXXC1, CYBA, CYBB, CYCS, CYP11A1, CYP11B1, CYP11B2, CYP17A1, CYP19A1, CYP1A1, CYP1A2, CYP1B1, CYP21A2, CYP24A1, CYP26A1, CYP27A1, CYP27B1, CYP2B6, CYP2C9, CYP2D6, CYP2E1, CYP3A4, CYP7A1, CYP7B1, CYP8B1, DAAM1, DAB2, DAP3, DAPK1, DAPK2, DARS2, DAXX, DBH, DBI, DBP, DCAF11, DCAF6, DCAF8, DCC, DCK, DCN, DCT, DCTN3, DDB1, DDB2, DDC, DDIT3, DDT, DDX1, DDX17, DDX18, DDX20, DDX5, DDX6, DEFA3, DEFA5, DEPP1, DES, DFFA, DFFB, DHCR7, DHFR, DHH, DHRS2, DHX15, DIO2, DIO3, DIRAS2, DISC1, DKC1, DKK1, DKK2, DKK4, DLAT, DLC1, DLD, DLK1, DLL1, DLL4, DLX2, DLX3, DLX4, DLX5, DLX6, DMD, DMP1, DNAJA4, DNAJB1, DNAJB9, DNASE2, DNER, DNMT1, DNTT, DPAGT1, DPEP1, DPP4, DRD1, DRD2, DRG2, DSG2, DSP, DST, DTX1, DUSP1, DUSP4, DUSP6, DYNC1I1, E2F1, E2F3, EBF3, EBI3, EBP, ECE1, ECM1, ECRG4, EDA, EDN1, EDN3, EDNRB, EEF2, EFEMP1, EFNA1, EFNB2, EGFR, EGLN1, EGR1, EGR2, EHHADH, EI24, EIF2AK2, EIF2S1, EIF2S3, EIF3B, EIF3C, EIF3I, EIF3K, EIF4B, EIF4E, EIF4E2, EIF4G1, EIF4G2, EIF4H, EIF5, EIF5B, ELANE, ELF3, ELK1, ELK3, ELOVL2, ELOVL5, ELOVL6, EMB, EMP1, EMX2, EN2, ENC1, ENDOU, ENHO, ENO1, ENO2, ENO4, ENPP1, ENPP2, ENTPD7, EOMES, EP300, EPB41L4A, EPCAM, EPHA2, EPHB2, EPHB3, EPHX1, EPM2A, EPO, EPOR, EPRS1, EPX, ERBB2, ESR1, ETF1, ETFA, ETFDH, ETS1, ETS2, ETV3, ETV4, ETV5, ETV6, EVPL, EXO1, EXOSC6, EXOSC8, EZH2, F10, F13A1, F2, F2R, F3, F7, F8, F9, FA2H, FABP2, FABP3, FABP4, FABP5, FABP6, FABP7, FADD, FADS1, FADS2, FADS3, FAH, FAM162A, FANCA, FAS, FASLG, FASN, FBLIM1, FBLN1, FBLN2, FBN1, FBN2, FBP1, FCER1A, FCER2, FCGR1A, FCGR3A, FCGRT, FDFT1, FDPS, FDX1, FDXR, FECH, FEN1, FES, FFAR3, FGA, FGB, FGF10, FGF13, FGF18, FGF2, FGF20, FGF4, FGF5, FGF6, FGF8, FGF9, FGFBP1, FGFR1, FGFR4, FGG, FGL2, FH, FJX1, FKBP1A, FKBP2, FKBP4, FKBP5, FLI1, FLT1, FMO1, FMR1, FN1, FOLH1, FOLR1, FOS, FOSL1, FOXA1, FOXA2, FOXD1, FOXE1, FOXM1, FOXN1, FOXO1, FPGS, FRK, FSCN1, FSHB, FSHR, FST, FTL, FUBP1, FURIN, FUT1, FUT4, FUT8, FXN, FXYD3, FZD1, FZD2, FZD3, FZD6, FZD7, G6PC1, G6PC2, GABARAP, GABRA6, GABRD, GAD1, GAD2, GADD45A, GADD45B, GAL, GALK1, GALNS, GALNT1, GALNT3, GALR1, GALT, GAMT, GAP43, GAPDH, GAST, GATA1, GATA2, GATA3, GATM, GBA1, GBP1, GBP2, GC, GCC2, GCG, GCGR, GCK, GCLC, GCLM, GCM1, GCN1, GCSH, GDF1, GDF15, GDNF, GFAP, GGH, GGTA1, GH1, GH2, GHRL, GIPR, GJA1, GJA4, GJA5, GJB1, GJB2, GJC2, GKAP1, GLCE, GLI1, GLI3, GLP1R, GLRA1, GLUL, GLYAT, GM2A, GMFG, GML, GNAI2, GNAL, GNL1, GNL3, GNLY, GNRH1, GNRHR, GNS, GOSR1, GOT1, GP5, GP6, GP9, GPAM, GPC3, GPD2, GPLD1, GPRC5A, GPT2, GPX2, GPX3, GPX4, GPX5, GRB10, GRB14, GREM2, GRHL2, GRIN1, GRK4, GRK5, GRPR, GSC, GSK3B, GSTA3, GSTM2, GSTO1, GSTP1, GSTT2, GTF2B, GTF2H2, GTF2I, GTF3A, GUCY2C, GUSB, GYPA, GYPB, GYPC, GZMB, H1-0, H1-2, H2AC11, H2AC18, H2AC21, H2AX, H2AZ1, H2BC21, H4C14, HADHB, HAL, HAND2, HAS2, HAX1, HBB, HBEGF, HBP1, HBZ, HCFC1, HDAC1, HDAC2, HDAC4, HEBP1, HEBP2, HERC5, HERPUD1, HES1, HES5, HES7, HEY1, HEY2, HFE, HGF, HHEX, HIF1A, HIGD1A, HINT1, HIP1, HIPK2, HK1, HK2, HLA-DOA, HLA-DPB1, HLA-DQB1, HLA-DRA, HLA-E, HLA-F, HLA-G, HMBS, HMGA2, HMGB1, HMGB2, HMGCR, HMGCS1, HMGCS2, HMGN2, HMOX1, HMX2, HNF1A, HNF1B, HNF4A, HNRNPA1, HNRNPA2B1, HNRNPD, HNRNPDL, HNRNPH1, HOOK2, HOXA1, HOXA10, HOXA2, HOXA4, HOXA5, HOXA7, HOXB1, HOXB2, HOXB3, HOXB4, HOXB5, HOXB7, HOXD1, HOXD13, HOXD4, HP, HPD, HPGD, HPX, HRAS, HSD11B1, HSD11B2, HSD17B1, HSD17B2, HSD3B2, HSF1, HSP90AA1, HSP90AB1, HSP90B1, HSPA1A, HSPA4, HSPA5, HSPA8, HSPA9, HSPB1, HSPD1, HSPE1, HSPH1, HTR1A, HTR3A, HTRA1, HTT, HUS1, HYCC1, IAPP, IBSP, ICAM1, ICOS, ID1, ID2, ID3, ID4, IDE, IDI1, IDO1, IER3, IFI16, IFI6, IFIT1, IFITM1, IFNAR1, IFNB1, IFNG, IFNGR1, IFT81, IGF1, IGF1R, IGF2, IGF2R, IGFBP1, IGFBP2, IGFBP3, IGFBP4, IGFBP5, IGFBP6, IGFBP7, IGK, IGLL1, IHH, IKBKG, IL10, IL12B, IL12RB1, IL13, IL15, IL18, IL1A, IL1B, IL1R1, IL1R2, IL1RN, IL2, IL21, IL24, IL2RA, IL2RB, IL3, IL4, IL5, IL5RA, IL6, IL6ST, ILF3, ILK, IMPACT, IMPDH2, ING1, INHA, INHBA, INHBB, INMT, INS, INSIG1, INSIG2, INSM1, INSR, IRAK2, IRF1, IRF2, IRF3, IRF4, IRF7, IRF8, IRF9, IRS1, IRS2, ISG15, ISG20, ISL1, ISYNA1, ITGA1, ITGA2, ITGA2B, ITGA4, ITGA5, ITGA6, ITGAD, ITGAL, ITGAM, ITGAV, ITGAX, ITGB1, ITGB2, ITGB3, ITGB3BP, ITGB5, ITIH3, ITPR1, IVL, JAG1, JAK1, JARID2, JCHAIN, JUN, JUNB, JUP, KANK1, KAT2B, KAT5, KAT7, KCNC1, KCNJ11, KCNN3, KDR, KEL, KHK, KIAA1217, KIDINS220, KIF11, KIF12, KIF20B, KIF2A, KIT, KLF1, KLF4, KLF5, KLF7, KLK10, KLK2, KLK3, KLK4, KLK8, KLKB1, KPNA3, KREMEN1, KRT1, KRT14, KRT16, KRT17, KRT18, KRT19, KRT5, L1CAM, LAIR1, LALBA, LAMA1, LAMA4, LAMB2, LAMB3, LAMC2, LAMP1, LANCL1, LASP1, LAT, LBP, LBR, LBX1, LCAT, LCK, LCP1, LCT, LDHA, LDHB, LDHC, LDLR, LECT2, LEF1, LEFTY2, LENEP, LEP, LGALS1, LGALS3, LGALS8, LGALS9, LGI2, LHB, LHCGR, LHFPL6, LHX3, LHX8, LIMA1, LIPA, LIPC, LITAF, LMAN2L, LMNA, LMNB2, LMO1, LMO2, LMX1B, LOX, LPIN2, LPL, LRP1, LRP2, LRRC17, LSM1, LSP1, LSS, LTA, LTA4H, LTB, LTBR, LTC4S, LTF, LUM, LYL1, LYZ, MACROD1, MAD1L1, MAD2L1, MAFA, MAFG, MAG, MAGOH, MAML1, MAN2A1, MAOA, MAP2K5, MAP3K1, MAP3K12, MAP3K4, MAP3K5, MAP3K6, MAP3K8, MAP4, MAP4K5, MAPK1, MAPK14, MAPK3, MAPK6, MAPRE1, MAPRE2, MAPT, MARK3, MARK4, MAT2A, MAT2B, MAZ, MB, MBD1, MBD4, MBNL1, MBP, MC2R, MCAM, MCCC2, MCL1, MCM2, MCM3, MCM3AP, MCM5, MCM6, MCTS1, MDK, MDM2, ME1, ME2, MED1, MED22, MEF2C, MEFV, MEOX1, MEOX2, MERTK, MET, METAP2, METTL1, MFAP3L, MGMT, MGP, MGRN1, MGST1, MIA, MIA2, MIF, MIP, MIPEP, MITF, MIXL1, MLH1, MLLT10, MLYCD, MME, MMP1, MMP10, MMP11, MMP12, MMP13, MMP14, MMP2, MMP26, MMP28, MMP3, MMP7, MMP8, MMP9, MNDA, MNT, MNX1, MOG, MPG, MPHOSPH6, MPL, MPO, MPZ, MR1, MRC1, MRPL13, MRPL40, MS4A1, MS4A2, MSH2, MSH6, MSLN, MSMB, MSMO1, MSN, MSR1, MST1, MSTN, MSX1, MSX2, MT1A, MT2A, MT3, MTAP, MTCH1, MTHFD1, MTHFR, MTRR, MTSS1, MTTP, MTUS1, MUC1, MUC2, MUC4, MUC5AC, MUC5B, MUC6, MUSTN1, MVD, MVK, MVP, MX1, MXD1, MYB, MYBL1, MYBL2, MYC, MYCBP, MYCL, MYCN, MYD88, MYF5, MYF6, MYH10, MYH11, MYH2, MYH6, MYH7, MYH9, MYL2, MYO15A, MYO1E, MYO6, MYOC, MYOCD, MYOD1, MYOG, NAB2, NACA, NAGPA, NAIP, NANOG, NAP1L1, NAT1, NBN, NCAM1, NCBP1, NCBP2, NCF1, NCF4, NCOA1, NCOA2, NCOA3, NCOR2, NDRG2, NEDD4L, NEDD9, NEFL, NEFM, NEK2, NES, NEU3, NEUROG1, NEUROG3, NF1, NFATC1, NFATC2, NFATC4, NFE2L2, NFIC, NFKB1, NFKB2, NFKBIA, NFYA, NFYB, NFYC, NGFR, NGLY1, NHLH1, NID1, NIT1, NKD1, NKX2-1, NKX2-2, NKX2-5, NKX6-2, NME1, NME2, NME3, NNMT, NOCT, NOD2, NODAL, NOL3, NOP56, NOS2, NOS3, NOTCH1, NOTUM, NOX1, NPC1, NPDC1, NPM1, NPNT, NPPA, NPPC, NPR1, NPTX1, NPY, NPY1R, NPY2R, NQO1, NQO2, NR0B1, NR0B2, NR1D1, NR1H2, NR1H3, NR1H4, NR1I3, NR1I4, NR2F2, NR3C1, NR4A1, NR4A2, NR5A1, NRARP, NRAS, NRCAM, NRGN, NRP2, NT5E, NTHL1, NTN1, NTRK2, NTRK3, NTS, NTSR1, NUCB1, NUCLEOLIN, NUDT6, NUFIP1, NUP155, NUP62, NUP88, NUTF2, OAS1, OAT, ODC1, OGT, OLIG1, OLIG2, OMP, ONECUT1, OPRD1, OPRM1, ORC1, ORM1, ORM2, OSCAR, OSM, OSMR, OSTN, OTC, OVGP1, OVOL1, OXT, PAEP, PAFAH1B1, PAH, PAICS, PAK5, PALM, PAM, PANK1, PAPSS1, PAPSS2, PARK7, PARP1, PAX1, PAX2, PAX3, PAX5, PAX6, PAX8, PBK, PBX1, PCCA, PCDHB11, PCF11, PCK1, PCK2, PCMT1, PCNA, PCP2, PCSK1, PCSK2, PCSK6, PCYT1A, PCYT2, PDCD10, PDCD5, PDCD6IP, PDE4B, PDE4C, PDE6D, PDE9A, PDGFA, PDGFB, PDGFC, PDGFRA, PDGFRB, PDHA1, PDHA2, PDHX, PDK2, PDK4, PDX1, PECAM1, PEG3, PELP1, PENK, PER1, PER2, PERP, PEX19, PEX3, PF4, PFKFB1, PFKFB2, PFKFB3, PFKL, PFKM, PFKP, PGC, PGK1, PGR, PHB1, PHEX, PHLDA1, PHLDA3, PHOX2A, PHOX2B, PI16, PI3, PIAS1, PIAS3, PIDD1, PIGQ, PIGR, PIK3CA, PIK3R1, PIK3R3, PIM1, PINK1, PITPNB, PITX2, PKD1, PKHD1, PKLR, PKM, PKN2, PKP1, PKP2, PKP3, PLA2G2A, PLA2G4A, PLA2G6, PLAAT4, PLAT, PLAU, PLAUR, PLCE1, PLK1, PLK2, PLK4, PLP1, PLPP3, PLS3, PLSCR1, PLTP, PLXNA2, PMAIP1, PMEPA1, PMF1, PML, PMP22, PMVK, PNMT, PNP, PNRC1, POLA1, POLA2, POLB, POLD1, POLD2, POLD4, POLDIP2, POLE2, POLG2, POLR1C, POLR2F, POLR2G, POLR3G, POMC, POR, POSTN, POU1F1, POU2AF1, POU2F1, POU5F1, PPARA, PPARD, PPARG, PPARGC1A, PPAT, PPBP, PPIA, PPID, PPIF, PPM1D, PPP1CB, PPP1R15A, PPP1R3C, PPP2CA, PPP2R1B, PPP2R2B, PPT2, PRDM8, PRDX3, PRDX4, PRDX5, PREP, PRF1, PRG2, PRG4, PRH1, PRKAB1, PRKACA, PRKCA, PRKCD, PRKCE, PRKCH, PRKCSH, PRL, PRLR, PRM2, PROC, PRODH, PRODH2, PROKR1, PRPH, PRPSAP1, PRRX1, PRTN3, PSAP, PSEN1, PSENEN, PSG1, PSMB5, PSMB6, PSMB8, PSMD14, PSMD3, PSMD5, PSMD7, PSMD8, PSME3, PSMG1, PSPN, PTCH1, PTCH2, PTCRA, PTDSS1, PTEN, PTGDS, PTGER2, PTGER4, PTGFR, PTGS2, PTH, PTH1R, PTHLH, PTK7, PTMA, PTN, PTOV1, PTP4A1, PTPA, PTPN1, PTPN6, PTPRC, PTTG1, PTX3, PVR, PWP1, PYCR1, QDPR, QPCT, RAB11A, RAB3A, RAB3GAP2, RAC2, RAD51, RAD51B, RAG2, RAI1, RAN, RANBP1, RARA, RARB, RARG, RARRES1, RARS1, RASGRF1, RASL11B, RASSF8, RB1, RB1CC1, RBBP4, RBL1, RBL2, RBM24, RBM39, RBM8A, RBP1, RBP2, RBPMS, RCC1, RCN1, RCVRN, RECK, REL, RELA, RELB, REN, REST, RET, RETN, RFC1, RFC2, RGL3, RGN, RGS16, RGS2, RGS4, RHO, RHOA, RHOB, RHOG, RHOH, RIOX2, RLF, RNASE2, RNASE3, RNF11, RNF149, RNMT, ROCK1, RORC, RPE65, RPIA, RPL10, RPL12, RPL13, RPL15, RPL18, RPL19, RPL21, RPL22, RPL23, RPL26, RPL27, RPL27A, RPL29, RPL3, RPL30, RPL31, RPL32, RPL35, RPL36A, RPL37, RPL41, RPL5, RPL6, RPL7, RPL8, RPL9, RPLP1, RPS12, RPS13, RPS15, RPS15A, RPS16, RPS18, RPS19, RPS20, RPS21, RPS23, RPS25, RPS27A, RPS29, RPS6, RPS6KA2, RPS6KA3, RPS6KA6, RPS7, RPS9, RRM1, RRM2B, RSPO2, RUNX1, RUNX2, RUVBL2, RXRB, RXRG, RXYLT1, S100A10, S100A4, S100A6, S100A8, S100A9, S100B, S100G, SAA1, SAA2, SALL1, SAP18, SAT1, SATB1, SC5D, SCAP, SCARA5, SCARB1, SCARB2, SCARF1, SCD, SCG5, SCGB1A1, SCGB1D2, SCGB2A2, SCN2A, SCNN1A, SCNN1B, SCNN1G, SDC1, SDC2, SDS, SEC23B, SEC63, SEL1L, SELE, SELENOP, SELP, SEMA3C, SEMA3F, SEMA5B, SEPTIN7, SERP1, SERPINA1, SERPINA3, SERPINA5, SERPINB1, SERPINB2, SERPINB5, SERPINB9, SERPINC1, SERPIND1, SERPINE1, SERPINE2, SERPINF2, SERPINH1, SERTAD1, SESN1, SETDB1, SF1, SFN, SFRP1, SFRP2, SFRP4, SFTPA1, SFTPA2, SFTPB, SFTPC, SFTPD, SFXN3, SGCA, SGK1, SGPP1, SH2D1A, SH3GLB1, SHBG, SHH, SHMT1, SHOX2, SI, SIAH1, SIM2, SIRT1, SIVA1, SIX3, SKIC2, SKIC8, SKP2, SLC16A1, SLC18A2, SLC19A1, SLC1A3, SLC1A4, SLC1A5, SLC20A1, SLC22A1, SLC22A2, SLC22A5, SLC22A8, SLC25A1, SLC25A11, SLC25A21, SLC25A3, SLC25A4, SLC25A5, SLC26A2, SLC26A3, SLC27A1, SLC27A3, SLC27A5, SLC2A1, SLC2A14, SLC2A2, SLC2A4, SLC31A1, SLC35E3, SLC38A6, SLC39A4, SLC39A6, SLC39A7, SLC39A8, SLC5A1, SLC5A5, SLC6A2, SLC6A3, SLC6A4, SLC6A6, SLC7A8, SLC9A1, SLC9A2, SLC9A3, SLIT2, SLITRK6, SLPI, SMAD1, SMAD2, SMAD3, SMAD4, SMAD7, SMARCA1, SMC1A, SMC3, SMC4, SMN1, SMOC2, SMPD1, SMS, SMTN, SMYD5, SNAI1, SNAI2, SNAPC1, SNAPC3, SNRPA, SNRPB, SNRPB2, SNRPD3, SNURF, SOAT2, SOCS2, SOCS3, SOD1, SOD2, SOS1, SOSTDC1, SOX10, SOX2, SP1, SP3, SP4, SP5, SPAG11B, SPAG5, SPAG9, SPARC, SPART, SPAST, SPATA2, SPEG, SPG7, SPHK1, SPI1, SPIB, SPIDR, SPIN2A, SPINT1, SPN, SPP1, SPRR1A, SPRR2A, SPRR3, SPRY1, SPRY2, SQLE, SQSTM1, SRC, SRD5A1, SRD5A2, SREBF1, SREBF2, SRF, SRI, SRM, SRPK2, SRR, SRSF1, SRSF10, SRSF2, SRSF3, SRSF5, SRY, SSR3, SST, SSTR2, ST6GAL1, STAR, STARD7, STAT1, STAT3, STAT5A, STAT6, STEAP4, STK4, STMN1, STMN2, STOM, STXBP6, SUFU, SUMO1, SUMO2, SURF2, SURF6, SV2A, SYMPK, SYN1, SYN2, SYNM, SYP, SYT1, SYTL2, TAC1, TAC3, TACR1, TAF11, TAF7, TAGLN, TAL1, TALDO1, TAT, TBP, TBX21, TBX3, TBX6, TBXA2R, TBXAS1, TBXT, TCF12, TCF4, TCF7, TCF7L1, TCIRG1, TDO2, TEC, TEK, TERT, TF, TFAP2A, TFEC, TFF1, TFF2, TFF3, TFPI2, TFRC, TG, TGFA, TGFB1, TGFB2, TGFB3, TGFBI, TGFBR1, TGFBR2, TGM1, TGM3, TGM4, TH, THBD, THBS1, THRAP3, THRB, THRSP, THY1, TIAM1, TIMP1, TIMP2, TIMP3, TINAGL1, TJP1, TK1, TKT, TLE1, TLE4, TLR2, TLR4, TLR8, TLX1, TLX2, TMED10, TMEM140, TMEM270, TMEM47, TMEM69, TMF1, TMOD1, TMPO, TNC, TNF, TNFAIP1, TNFAIP6, TNFAIP8, TNFRSF10A, TNFRSF10B, TNFRSF11B, TNFRSF8, TNFSF10, TNFSF11, TNFSF13B, TNMD, TNNC1, TNNI1, TNPO1, TOB1, TOB2, TOM1, TOMM20, TOP1, TOP2A, TOP3A, TP53, TP53AIP1, TP53BP1, TP53I11, TP53I3, TP53INP1, TP63, TP73, TPD52, TPH1, TPI1, TPM1, TPO, TPP2, TPPP3, TPR, TPT1, TRA, TRADD, TRAF1, TRAF2, TRAF4, TRAF6, TRAK1, TRAP1, TRB, TRD, TRH, TRIAP1, TRIB2, TRIM10, TRIM22, TRIM25, TRIM26, TRIP13, TRMT2A, TRPV3, TRPV6, TSC22D1, TSC22D3, TSHB, TSPAN5, TSPAN8, TSPAN9, TSPO, TST, TTC9, TTLL3, TTLL5, TTPA, TTR, TUBG1, TWF2, TWIST1, TWIST2, TXN, TXNDC5, TXNIP, TXNRD1, TXNRD3, TYMS, TYR, TYRP1, UBE2B, UBE2C, UBE2H, UBE2I, UBE2L3, UBE2S, UBXN8, UCHL3, UCN2, UCP1, UGCG, UGDH, UGT1A10, UGT1A8, UGT2B7, UGT8, UHRF1, UNG, UPP1, UROD, USF1, USO1, USP11, USP4, USP7, USPL1, UTF1, UTRN, UXT, VAMP2, VAPA, VASP, VAV1, VAV2, VAV3, VCAM1, VCAN, VCP, VDAC2, VDR, VEGFA, VEGFC, VGF, VHL, VIM, VIP, VIPR1, VLDLR, VPREB1, VTN, VWF, WARS1, WAS, WBP2, WIF1, WNT1, WNT10B, WNT11, WNT16, WNT2B, WNT4, WNT5A, WNT5B, WRN, WT1, XBP1, XPC, XRCC6, YBX3, YWHAE, YWHAH, YY1, ZFP36, ZFP36L1, ZFP36L2, ZFP91, ZFPL1, ZFPM1, ZHX1, ZMPSTE24, ZNF134, ZNF304, ZNF382, ZNF385D, ZNF410, ZNF451, ZPR1, ZSCAN10, ZXDB, ZYX
Column: gkq149_supplementray_file_1.xls-TFactS_SignLess_Catalogue-gene_name
Caption: [Supplementary Data]

Genes (278): AR, ARID3A, ARID3B, ARNT, ARX, ATF1, ATF2, ATF3, ATF4, ATF5, ATF6, BCL3, BCL6, BRCA1, BRCA2, CBX1, CC2D1A, CDX1, CDX2, CEBPA, CEBPB, CEBPD, CEBPE, CEBPG, CREB1, CREBBP, CREM, CTCF, CUX1, DDIT3, DEAF1, DLX1, DLX2, E2F1, E2F2, E2F3, E2F4, EBF1, EEF1A1, EGR1, EGR2, EGR3, EGR4, ELF1, ELF4, ELK1, ELK4, EPAS1, ERG, ESR1, ESR2, ESRRA, ETS1, ETS2, ETV4, ETV5, F11, FEV, FLI1, FOS, FOSB, FOSL1, FOSL2, FOXA1, FOXA2, FOXA3, FOXH1, FOXJ1, FOXL2, FOXM1, FOXO1, FOXO3, FOXO4, FOXP1, GATA1, GATA2, GATA3, GATA4, GATA5, GATA6, GC, GLI1, GLI2, GLI3, GSC2, GTF3A, HHEX, HIC1, HIF1A, HLF, HLTF, HMGA2, HNF1A, HNF1B, HNF4A, HOXA1, HOXA10, HOXA4, HOXA5, HOXA7, HOXB1, HOXB4, HOXB5, HOXC11, HOXC6, HOXC8, HOXD3, HOXD9, HSF1, HTT, ID1, ID2, ID3, INSM1, IRF1, IRF4, IRF8, JUN, JUNB, JUND, KCNIP3, KLF16, KLF6, LBP, LEF1, LHX2, LHX3, LMX1A, MAF, MAX, MAZ, MEF2A, MEF2C, MITF, MSX1, MSX2, MTF1, MYB, MYBL1, MYBL2, MYC, MYF5, MYOD1, MYOG, MZF1, NCOA2, NCOA3, NFAM1, NFATC1, NFATC2, NFE2L2, NFIA, NFIC, NFIX, NFKB1, NFKB2, NFYA, NFYB, NKX2-1, NKX2-2, NR1H4, NR2C2, NR2E1, NR2F1, NR2F2, NR3C1, NR3C2, NR4A2, NR5A1, NR6A1, NRL, NVL, OLIG1, ONECUT1, PAX1, PAX2, PAX3, PAX4, PAX5, PAX6, PAX8, PDX1, PEG10, PGR, PHOX2A, PHOX2B, PITX2, PITX3, PLSCR1, POU1F1, POU2F1, POU2F2, POU2F3, POU3F1, POU3F2, POU3F3, POU3F4, POU5F1, PPARA, PPARD, PPARG, PRRX1, PTF1A, PTX3, RARA, RARB, RARG, REL, RELA, RELB, REPIN1, REST, RFX1, RORA, RUNX1, RUNX2, RXRA, RXRB, SCRT1, SF1, SHH, SIX3, SIX6, SMAD1, SMAD2, SMAD3, SMAD4, SMAD6, SMAD7, SNAI1, SNAI2, SOAT1, SOHLH1, SOX10, SOX2, SP1, SP2, SP3, SP4, SPI1, SRF, STAT1, STAT2, STAT3, STAT5A, STAT5B, STAT6, TAL1, TBP, TCF3, TCF4, TEAD1, TEF, TFAP2A, TFAP2B, TFAP2C, THRA, THRB, TP53, TP73, TRB, TRIM28, USF1, USF2, VDR, WT1, XRCC5, XRCC6, YBX1, YY1, ZBTB14, ZBTB16, ZEB1, ZEB2, ZFPM1, ZIC1, ZIC2, ZNF148
Column: gkq149_supplementray_file_1.xls-TFactS_SignLess_Catalogue-Tfs
Caption: [Supplementary Data]

Genes (50): ATF2, ATF4, BCL6, BRCA1, CEBPA, CREB1, E2F4, EGR1, ESR1, ETS1, ETV4, FOS, FOSL1, FOXO1, FOXO3, FOXO4, GLI1, GLI2, HIF1A, JUN, JUNB, JUND, LEF1, MEF2A, MYC, MYOD1, NFIC, NFIX, NFKB1, POU2F1, POU2F2, POU5F1, PPARD, PPARG, RARA, RARB, RELA, RUNX2, SOAT1, SP1, SP3, SPI1, STAT1, TBP, TCF3, TFAP2A, TP53, USF1, USF2, WT1
Column: gkq149_supplementray_file_1.xls-TFactS_validation_Delpuech_et_al_SignLess-Analysis_file_Delpuech_et_al_txt
Caption: [Supplementary Data]

Genes (38): ARNT, ATF1, ATF2, CDX2, CEBPA, CEBPD, CREB1, E2F4, ESR1, ETS1, FLI1, FOXO1, FOXO3, GLI1, HIF1A, ID1, ID2, ID3, JUNB, JUND, MYC, NFKB1, PAX1, PPARG, RELA, SMAD3, SOAT1, SP1, SP3, STAT1, STAT3, STAT5A, STAT5B, TFAP2A, TP53, USF1, USF2, XRCC5
Column: gkq149_supplementray_file_1.xls-TFactS_validation_Coller_et_al_SignLess-Analysis_file_Coller_et_al_txt
Caption: [Supplementary Data]

Genes (41): ATF1, ATF2, ATF4, CEBPA, CEBPB, CEBPD, CEBPG, CREB1, EGR1, ETS1, ETS2, FOS, FOSL1, FOXO1, FOXO3, GLI1, GLI2, JUN, JUNB, JUND, MYB, MYC, NFATC2, NFIC, NFKB1, PPARD, PPARG, REL, RELA, REST, SOAT1, SP1, STAT1, STAT3, STAT6, TBP, TFAP2A, TFAP2C, TP53, USF1, WT1
Column: gkq149_supplementray_file_1.xls-TFactS_validation_Der_et_al_SignLess-Analysis_file_Der_et_al_txt
Caption: [Supplementary Data]

Genes (48): ATF1, ATF2, BCL6, BRCA1, CDX2, CEBPA, CREB1, E2F1, E2F4, EGR1, EGR2, ESR1, ETS1, ETV4, FLI1, FOS, FOXO1, FOXO3, FOXO4, GATA1, GLI1, GLI2, HNF4A, ID1, ID2, ID3, JUN, JUNB, JUND, MYC, NFKB1, POU2F1, POU5F1, PPARD, PPARG, RARA, RELA, RFX1, SOAT1, SP1, SP3, SPI1, STAT1, STAT3, TFAP2A, TP53, USF2, ZBTB16
Column: gkq149_supplementray_file_1.xls-TFactS_validation_Kannan_et_al_SignLess-Analysis_file_Kannan_et_al_txt
Caption: [Supplementary Data]

Genes (59): AR, ATF1, ATF2, ATF3, CEBPA, CEBPB, CEBPD, CREB1, CREM, E2F1, E2F4, EGR1, ESR1, ETS1, ETS2, FEV, FLI1, FOSL1, FOXO1, FOXO3, GLI1, GLI2, HNF1A, HNF1B, HOXB4, JUN, LEF1, MYB, MYC, NFIC, NFKB1, PAX1, PGR, POU2F1, PPARA, PPARG, RARA, RARB, RARG, REL, RELA, SMAD1, SOAT1, SP1, SP2, SP3, SP4, SPI1, STAT1, STAT3, STAT5A, STAT5B, STAT6, TBP, TFAP2A, TP53, USF1, USF2, ZBTB16
Column: gkq149_supplementray_file_1.xls-TFactS_validation_MaDeqin_et_al_SignLess-Analysis_file_Ma_et_al_txt
Caption: [Supplementary Data]

Genes (69): AR, ATF1, ATF2, ATF4, BCL6, CEBPA, CEBPB, CEBPD, CREB1, E2F1, E2F4, EGR1, EGR4, ELK1, ERG, ETS1, ETS2, ETV4, FLI1, FOS, FOXA2, FOXO1, FOXO3, FOXO4, GLI1, GLI2, HIF1A, HOXA5, JUN, JUND, MYB, MYC, NFATC2, NFE2L2, NFIC, NFKB1, NFKB2, PGR, POU2F1, POU2F2, POU5F1, PPARA, PPARD, RARA, RARB, RARG, REL, RELA, RELB, SMAD1, SMAD2, SMAD3, SMAD4, SMAD7, SOAT1, SP1, SP3, SPI1, STAT1, STAT3, STAT6, TFAP2A, TFAP2C, TP53, TRIM28, USF1, USF2, XRCC6, ZNF148
Column: gkq149_supplementray_file_1.xls-TFactS_validation_Monch_et_al_SignLess-Analysis_file_Monch_et_al_txt
Caption: [Supplementary Data]

Genes (56): AR, ATF1, ATF2, BCL3, BCL6, BRCA1, CEBPA, CEBPB, CEBPD, CEBPE, CREB1, CREM, E2F1, E2F4, EGR1, EGR4, ELK1, ESR1, ETS1, ETV4, FEV, FLI1, FOXH1, FOXO1, FOXO3, FOXO4, GATA1, GLI1, GLI2, JUN, MYBL1, MYC, MZF1, NFATC2, NFIC, NFKB1, POU2F1, POU2F2, POU3F2, PPARA, PPARD, PPARG, RARA, RARB, REL, RELA, SOAT1, SP1, SP3, SPI1, STAT1, STAT3, TFAP2A, TP53, USF1, WT1
Column: gkq149_supplementray_file_1.xls-TFactS_validation_Basso_et_al_SignLess-Analysis_file_Basso_et_al_txt
Caption: [Supplementary Data]

Paper: PMC2887972 (part 2 of 3)
